Paper: PMC12589074
Gene lists read by software from the paper's tables and supplementary files (Rummagene). Names were converted to human gene symbols, whatever the organism studied; row order is not kept.

Column: Table2.xlsx-ISGs-Supplementary_Table_2_Interferon-stimulated_genes_ISGs_based_on_the_Interferome_database
Genes (219): ACOX1, ACSF2, ADAP2, ADPRS, AGO1, AHNAK, AIDA, AIM2, ANGPTL1, ANK3, APOBEC3F, APOBEC3G, ARAP2, ARHGAP26, ATP10D, ATP8A1, ATRN, AZI2, BAZ1A, BBX, BCL2L13, BIRC3, BLVRA, BMAL1, BTN3A1, C6orf62, CARD16, CASP1, CASP4, CASP8, CAT, CCND3, CCNDBP1, CCR1, CD2AP, CD36, CD38, CD47, CD58, CD86, CDC42SE2, CERS6, CLEC2B, CLEC7A, CLN8, CMPK2, CPEB3, CR1, CYBB, CYP1B1, DDX60, DDX60L, DENND2D, DENND5A, DGKZ, DOCK9, EHD4, EIF2AK2, EIF4E3, ENDOD1, EPSTI1, FAM3C, FCGR3B, GBP1, GBP4, GBP5, GCA, GIMAP2, GMPR, GPD2, H2AC6, HAVCR2, HCK, HEG1, HLA-DOB, HM13, HOMER2, HSP90B1, HSPA1A, HYCC2, IFI16, IFI30, IFI44, IFI44L, IFI6, IFIH1, IFITM1, IFITM2, IGFLR1, IL15, IQSEC1, IRF7, ISG15, ISG20, JAK2, JUN, LAP3, LGALS9, LGMN, LILRA2, LILRA5, LILRB1, LMO2, LNPEP, LRIG1, LYN, MAX, MBD5, MCL1, MDK, MNDA, MS4A4A, MTHFD2, MX1, MX2, N4BP1, NAA16, NAGK, NAMPT, NAP1L1, NBN, NCF1, NCOA7, NEXN, NFIL3, NHLRC3, NMI, NOD2, NT5C3A, NUCB2, NUDT3, OAS1, OAS2, OAS3, OPTN, PARP8, PCGF5, PDXK, PHLDA1, PI4K2A, PILRA, PLA2G12A, PLA2G4A, PLAC8, PLIN2, PLSCR1, PPM1K, PRSS23, PSMB9, PXK, RAB8B, RABGAP1L, RASGRP3, RDX, RGS3, RNASE6, RNF149, RNF213, RPL14, RPS6KC1, S100A12, S100A8, S100A9, SAMD9, SAMHD1, SCLT1, SCPEP1, SELL, SGK3, SIDT1, SLC15A3, SLC16A3, SLC16A7, SLC25A3, SLC25A33, SLC7A7, SLFN12, SLFN5, SMCHD1, SOCS3, SP100, SP110, SP140L, SPTLC2, SSBP3, SSR1, ST8SIA4, STAT1, STAT2, STX11, TAP2, TBC1D1, TCF7L2, TFEC, TLR1, TLR2, TMA16, TMEM140, TMEM50A, TMEM62, TMPO, TNFAIP2, TNFSF10, TNFSF13B, TRANK1, TRIM38, TRIM5, TTC39B, TYMP, UBE2L6, UHMK1, UNC93B1, VAMP3, WARS1, ZBP1, ZC3HAV1, ZCCHC2, ZNF107, ZNF267

Column: Table2.xlsx-ISGs-Unnamed_1
Genes (223): ACOX1, ACSF2, ADAP2, ADPRS, AGO1, AHNAK, AIDA, AIM2, ANGPTL1, ANK3, APOBEC3F, APOBEC3G, ARAP2, ARHGAP26, ATP10D, ATP8A1, ATRN, AZI2, BAZ1A, BBX, BCL2L13, BIRC3, BLVRA, BMAL1, BTN3A1, C6orf62, C8orf44-SGK3, CARD16, CASP1, CASP4, CASP8, CAT, CCND3, CCNDBP1, CCR1, CD2AP, CD36, CD38, CD47, CD58, CD86, CDC42SE2, CERS6, CLEC2B, CLEC7A, CLN8, CMPK2, CPEB3, CR1, CYBB, CYP1B1, DDX60, DDX60L, DENND2D, DENND5A, DGKZ, DOCK9, EHD4, EIF2AK2, EIF4E3, ENDOD1, EPSTI1, FAM3C, FCGR3B, GBP1, GBP4, GBP5, GCA, GIMAP2, GMPR, GPD2, H2AC6, HAVCR2, HCK, HEG1, HLA-DOB, HM13, HOMER2, HSP90B1, HSPA1A, HYCC2, IFI16, IFI30, IFI44, IFI44L, IFI6, IFIH1, IFITM1, IFITM2, IGFLR1, IL15, IQSEC1, IRF7, ISG15, ISG20, JAK2, JUN, LAP3, LGALS9, LGMN, LILRA2, LILRA5, LILRB1, LMO2, LNPEP, LRIG1, LYN, MARCKS, MAX, MBD5, MCL1, MDK, MNDA, MS4A4A, MTHFD2, MX1, MX2, N4BP1, NAA16, NAGK, NAMPT, NAP1L1, NBN, NCF1, NCOA7, NEXN, NFIL3, NHLRC3, NMI, NOD2, NT5C3A, NUCB2, NUDT3, OAS1, OAS2, OAS3, OPTN, PARP8, PCGF5, PDXK, PHLDA1, PI4K2A, PIK3R2, PILRA, PLA2G12A, PLA2G4A, PLAC8, PLIN2, PLSCR1, PPM1K, PRSS23, PSMB9, PXK, RAB8B, RABGAP1L, RASGRP3, RDX, RGS3, RNASE6, RNF149, RNF213, RPL14, RPS6KC1, S100A12, S100A8, S100A9, SAMD9, SAMHD1, SCLT1, SCPEP1, SELL, SGK3, SIDT1, SLC15A3, SLC16A3, SLC16A7, SLC25A3, SLC25A33, SLC7A7, SLFN12, SLFN5, SMCHD1, SOCS3, SOD2, SP100, SP110, SP140L, SPTLC2, SSBP3, SSR1, ST8SIA4, STAT1, STAT2, STX11, TAP2, TBC1D1, TCF7L2, TFEC, TLR1, TLR2, TMA16, TMEM140, TMEM50A, TMEM62, TMPO, TNFAIP2, TNFSF10, TNFSF13B, TRANK1, TRIM38, TRIM5, TTC39B, TYMP, UBE2L6, UHMK1, UNC93B1, VAMP3, WARS1, ZBP1, ZC3HAV1, ZCCHC2, ZNF107, ZNF267
